Paper: PMC6703564
Source: Rummagene, which extracts columns of genes from supplementary tables. Genes are given as human symbols even where the study used another organism, and not in the table's order.

Column: 42234_2019_Article_23.nxml--Unnamed_0
Caption: of the PNS include satellite glial cells (SGCs) and Schwann cells (Ji et al., 201**3**)  Evidence for the response of cytokines and neurotrophic factors to spinal cord stimulation (SCS) paradigmsNeuromediatorMeasured Centrally:BDNFC3c-FosIL-1βIL-6TNF-aVEGFCXCL16GDNFIL-1αIL-10NpYVIPMeasured PeripherallyCXCL10IFN-γIL-2IL-12IL-15IL-4IL-5TGF-β
Genes (14): BDNF, C3, CXCL10, CXCL16, GDNF, IL10, IL15, IL2, IL4, IL5, IL6, TNF, VEGFA, VIP
